Paper: PMC3446383
Gene lists read by software from the paper's tables and supplementary files (Rummagene). Names were converted to human gene symbols, whatever the organism studied; row order is not kept.

Column: bcr3150-S3.XLS-Tabelle1-Unnamed_7
Caption: which was found in 6% of primary and 20% of metastatic tumors (Additional file **3**)  Additional file 3Table S3: High-level amplifications detected in primary and metastatic breast tumors  Click here for file
Genes (12): PLAU CCND1 ITGA3 ESR1 MAPK9 MDM2 TGFB2 EGFR MUC1 RUNX2 ERBB2 MED30

Column: bcr3150-S7.XLS-br_vs_bone_005-Unnamed_6
Caption: expression in patients with brain relapse compared with patients with bone relapse (Additional file **7**)  Additional file 7Table S6: Genes significantly differently expressed between primary breast cancer patients with bone and brain relapse  Click here for file
Genes (2026): FAT4 LAIR1 HSD17B4 SCFD1 FHL1 NOP14 SH3BGRL CD200 TTC28 OSMR TGFB3 CTSK SYNE1 ZNF133 SPC25 PLN GID8 CENPB MTMR9 HEMK1 BMP1 UTP18 CHAF1B SEC31A PID1 AOC3 GPR183 FAF1 C1orf35 FAM32A WIZ PRND UBE2V2 RARB CCDC59 SELPLG YRDC ITSN1 RBMS1 PRKD1 LPIN1 PLK1 RSRP1 COL6A3 LSM4 STK32B LMO2 SCD TCF3 MBNL1 PDCD6IP COPE ADGRA2 P3H1 LRPPRC CEBPG CAMLG PHB1 DUSP8 PDGFD DCAF7 POLD2 SAR1A ADSS2 ZFP36 INHBA PARVA SOCS3 MAT2B ZNF764 SNRNP200 RBM22 GPS1 NEK1 S100A4 FYCO1 CROT HMCES PTPN22 PARP3 GSTO1 SFXN3 TNFRSF1B TLE4 EXOSC4 ACTR10 DAAM2 LY6H CDC25C MTMR6 AASS C1R PAIP2B EEF1E1 SLC25A1 C5AR1 PLEK FHL2 THEMIS2 PLAUR FNDC3A RBM10 CFAP69 TXN2 SHLD2 LSM7 AGRN NUSAP1 POGLUT2 TCP1 B4GALT6 MCL1 RNASE6 SOS1 PTGIS FOXRED2 HMGXB4 VSTM4 SDC2 ARL6IP1 EWSR1 BMI1 FYN SLC38A6 HNRNPUL1 LRRC17 TUBB3 GABARAPL1 CCNE1 GLRB MAN2A1 RANBP1 MED6 SYDE1 MARK2 CRTAP LSM2 FKBP14 SERPINH1 PMP2 ZEB2 TMEM185B FOXN3 KCNJ15 FN1 KIF4A JADE3 CDS2 CTNND2 MAPK8 PPCDC FCHSD2 GPM6A GGA2 FASTKD4 NUP188 RGS16 SHQ1 JUN CDT1 DHRS11 PLK3 TRAF5 ZNF165 RGL1 PPP3CC CCNB2 CALCOCO1 COL13A1 SSBP3 DSCC1 TSPAN4 TXNIP SMARCD1 PSRC1 RBL1 NCF2 ZNF43 CENPE BBOF1 TPT1 TIMM8A ASF1B ACVR1 NEU1 ATG2A RAC2 CACYBP ALPL TMEM132A POLR2D CUL4B AIRIM RGS2 ITGBL1 TNFSF10 EDNRA NID2 IGFBP3 DOCK4 SAE1 LSP1 TCF4 CELSR2 BRAP TRA2A TPST2 ILF3 CYP1B1 PTX3 DERL1 APOBEC3C GOSR2 CALU FBN1 BUB1 PRPF31 BYSL HRH1 INPP5D SMS ESRP1 BCL11A GFAP RIPOR1 RHOBTB1 TOMM40 RAB13 ZNF180 CBX5 PHF20L1 MARCKSL1 MACROD1 MYO1F PHIP IMP4 HTRA1 HCFC1 PRMT1 ANXA1 TRRAP WAS EPCAM PDGFRA CD14 FOS MEN1 SNRPA FAM53B RRS1 ITGA10 ZBTB39 PICALM NNMT COL15A1 HIPK2 MSR1 HLA-DRB1 TBCD ANPEP BRMS1 DDR2 CD69 MFAP5 ITGA5 ENPEP PRKCI HS3ST3A1 FXYD5 ABCD1 ZNF682 ZMAT3 RNH1 HIP1R PTPRC SURF2 SSPN AXIN1 PKMYT1 CALHM2 SFRP4 ENAH MZT2A POU6F1 TRPC1 ZEB1 AZI2 CHST12 USP13 ZC3H4 CYTH4 DUSP1 AGBL5 MEOX2 PPAT ST3GAL5 SERINC1 SRPK1 NCK2 ANXA5 DDB2 TRIP13 ILF2 FBXO21 U2AF2 COL16A1 ZNF493 NLRX1 PHTF2 TRIM52 JMJD4 BRIX1 CALCRL SLC35A2 POLR2B OSBPL10 PDGFRB AGPAT2 BUB1B RAD51AP1 SIRT7 RBM42 MR1 LTBP1 KCTD12 CTSV FLT3LG NEK2 RNF19B RPS6KB2 PLSCR4 HOXD9 CD74 CCNL2 BID ITGA4 TNFRSF1A NUDC WNT5B CCT5 EDNRB CCT7 HMOX1 SYNM WDR77 ALDH3B1 ODR4 POLR2K NMRK1 STX7 PIP4K2C LAPTM4A E2F5 CSF1 ZNF443 CYB561D2 NPR2 NDC80 SNN IDS TDG GLUD1 MLH1 EMC2 SMAD7 PPM1B PROCR THG1L CYP26B1 SPAG5 MATCAP2 IRGQ SEPTIN11 PTGER4 TK2 SAP130 HSPBP1 TGFBR2 CD83 ORC6 MAZ SOX12 MMP19 CNIH1 RRM2 SMAD1 ATP10D RCBTB2 ZBTB1 LOX ATP6V1B2 MAP2 OGDH ZNF593 TYW2 SERPING1 MLH3 MFAP2 TPSB2 PTGER2 FCGR2B LEPR RBM7 LUM CA12 COX7A1 XRCC6 GOLIM4 SLC36A1 SATB2 CTDSPL MAGI2 CSNK1G2 HABP4 SNX3 THY1 CDC20 OLFML2B PFDN6 CDC14B KIF2C C11orf24 AKR1B1 DHCR7 SEC24A CCNB1 GPC4 PJA2 AFF1 HLA-DQB1 IMPDH2 CRTAC1 C1S ANKRD28 EXOC7 TRANK1 ALG13 RUFY2 ZNF79 N4BP2L2 EBAG9 WDR45B FZD10 ACP5 CD34 STX3 IFNGR2 CYRIB RFC2 PCSK1N LHFPL6 TACC1 SLC29A1 ADARB1 STK3 MVP SPTBN2 TRAK1 FAHD2A MS4A6A ELAVL1 NBPF10 PTGFR POLR2I TACC3 POSTN FAM168B NOSIP HEG1 SAC3D1 F11R DDR1 NUMB COL5A1 LYRM2 CA2 PAFAH1B1 ZNF710 NLRP2 UFSP2 EPAS1 CNOT9 FADS2 ZNF74 CDC25A PTTG1 FCER1G USP4 TCIRG1 EZH2 OGT RETREG2 YIPF5 MARCKS FLI1 SERPINE1 RRP1 NAA40 RPS20 CD40 ARFGEF2 NINJ2 SERPINB1 NELFE MMP11 SPRING1 ROR2 PKD2 IGFBP7 DNAJB4 PTPN12 AAMP TMEM43 CZIB PAIP1 SLC4A3 PPIC APOL1 PTPRA SH2B2 DDX18 IMPA2 TBC1D12 STARD7 FKBP11 NUCLEOLIN KCTD5 ZNF423 JPT1 ARL2BP MRPL2 ARID4A GGH MCRS1 TUBB PPP1R10 SPON1 RPN2 TPSAB1 ZCCHC24 TPP1 NRP1 TCEAL9 CPSF6 WDTC1 DENR SULF1 ERCC6L OIP5 CENPA MSH2 HDAC2 RGS1 RFC3 COL10A1 OTUB1 TMEM9B SRSF1 KLF4 PDGFRL PLEKHB1 LIMA1 WDR12 RALY PPFIBP1 DAXX LY96 RPS27L GATAD1 ATP5F1C POU2F1 LIG3 GSTM1 JAK1 DHRS3 GIMAP4 SYNDIG1 ZBED4 YWHAZ FLRT2 PIAS3 CDC37L1 CNN3 PHF11 TPD52 ADAMTS5 FASTKD5 FGFR1 TWF2 SNED1 ABCA6 PGF STIP1 SF3A2 CRYBG3 RBM38 FMO3 PSTPIP1 GMNN RECK ATG9A CDH5 SUB1 HDAC1 NUAK1 WASHC4 PRPF19 ZBTB10 NAA35 PHLDB1 DDX49 NFE2L2 IGFBP2 DRG1 DDA1 TEX261 MOB1A MAP2K2 SPI1 NSD2 GATAD2A PKP3 CXCL13 CAVIN1 BRD2 TYMP LAPTM4B ESPL1 SLC6A8 CEL CYBB MAST4 HELLS ERAP1 TBC1D2 COL1A1 PRRC2B OSTM1 PLCH1 NOP2 DZIP1 LRRFIP1 TNNT1 WIF1 PSMA4 FOXM1 GLRX CCT6A LAMA4 MILR1 NT5E NRF1 IGFBP6 PPP2R1A CSGALNACT1 SERPINF1 ZNF544 FANCC GAPDH ACSL4 ASPM IRAK3 POR ST14 COL1A2 VCAM1 DHX34 TET3 AFG3L2 BRCA2 TIE1 MERTK MFSD1 HOMER1 CNOT8 EMCN LGALS8 THEM6 OPCML UNC5B MRPS34 VAPB CALD1 SNAI1 TSC22D4 HNRNPDL HEXB IFI16 SPRY1 BDH2 SBNO1 PURA PLS3 MAFB GPNMB TNS1 MEST REXO2 SHMT2 WNT5A S1PR1 VCL TRAPPC9 JCAD TNC CFL1 H2AZ1 CCNJ SCG2 CSF2RB CAV1 RIN2 ZFHX4 ZFP36L2 SWAP70 COL14A1 FBXO5 ETHE1 RRP7A SEC23A PA2G4 DGCR8 GLT8D2 STK17B NCAPG PHGDH MAPK13 TTK ATAD2 SMAD6 WWC2 BARD1 MXRA5 ALMS1 MAP7D3 FMOD C5orf22 LMNB1 PNMA2 RAB23 CDC42SE1 MLF2 SCRN1 TBC1D31 MAD2L1 HEBP2 EVC EIF4EBP1 TSC22D1 RBBP8 CHD7 HLA-DRA ATP10A MMP2 SOX10 GEM HLA-DMA THBD ZNF85 HMGCS1 PCSK6 RYBP DNAJB14 SBF1 CPA3 NEK3 ANKEF1 KLF2 NAP1L3 UBXN8 GMPS SEPTIN9 DAB2 MAP4K5 EPS15 ADIRF PPIP5K2 RAB28 B9D1 WIPF1 ARCN1 RNF24 MAP1S H2AC25 EGR1 S100A3 TWIST1 IPO13 CYLD LGALS3 PLEKHA5 NFASC CAPN15 BUD31 E2F3 LMAN2L UTRN CTCF MRPL12 ECM2 CCN5 AGTPBP1 LMCD1 SMARCB1 RNF138 HIF1A SPINT2 SNX2 AOPEP MATK OGN RUNX1T1 COL5A2 PAQR6 MAP4 HDHD5 IQGAP1 RTL8A ARL4C RPS14 MDFIC MEA1 PRRC2A KLF6 CSF1R LEPROT PLXDC1 ARID1A PTDSS1 HERPUD1 ATP1A2 KDM7A AGO2 UBAP2 PTDSS2 E2F1 SH3BP5 CPSF4 PASK HMGA1 EEF1D YES1 BOP1 PAICS MTCH1 LAMB1 NARF BLTP1 HSPG2 ACTL6A CKS2 PLEKHF1 MCM4 RAB40B ENPP2 USP25 LRRC8D SEPHS2 IL11RA LIPA LPL GTSE1 TNIP1 NTRK2 CENPF CAPG GSN MITF CLN6 WSB1 GAP43 PRRX2 SRCAP FUT8 FBXO41 VARS1 CERT1 TRIM8 PCSK5 FXYD1 CTSO TEK GALNT10 BMP2 MSN SLC6A6 SPATA2L RBM4 HBEGF PROS1 TPX2 KLHL20 ELF5 RASSF1 PMP22 TRMT1L VIM SLC35A5 SF3B2 SCARF1 VEGFC KLHDC3 TENM4 PTK2 TLR4 GPX3 STIL DBF4 CNN2 RANBP17 ASMTL CHMP1A RPL30 FHOD3 EXPH5 NLRP1 GMPR2 DTNA GIMAP6 CTSB SF3B1 NOTCH2 PLXNC1 ARHGEF10 UBL3 SRSF3 RHOA TUBG2 MMP13 FBXO38 NPC2 UBE2B DPP3 EMC8 POLA2 SYNE3 SKP2 NDRG2 PECAM1 ACP1 GSAP MAGEA12 MTSS1 DIXDC1 COPZ2 HERC4 TPST1 PSMB7 HOXA10 EPHA3 PROM1 NOTCH4 CNPY3 RAD21 MATN3 NSFL1C RECQL DYNLRB1 SEPTIN7 FOXO1 PDCD5 LRP4 BGLAP SLC52A2 IL6ST PODXL2 ATP13A2 MXRA7 PPP1R15A STAB1 PLSCR3 TIPARP ARMC1 CCHCR1 DSG3 U2AF1 DUS1L FABP4 KHSRP MMP25 TOPBP1 PDGFA NGLY1 MRPL13 MRPS15 ADAM10 PLCL2 ABT1 CEP70 BHLHE40 SRPX SCCPDH NGDN NELFCD CCR1 DOCK10 MRPS18A PUF60 SIRT5 VAMP5 BICC1 CLPTM1 H2AZ2 LMO7 TNFAIP6 CD93 TTLL4 UBE2C AR ANP32B RBMX SART1 MCTP1 NOD1 MDK GRWD1 CD58 PPM1H COL5A3 PEBP1 PSMG1 TRIM36 CLEC4A MYNN TMPO C6orf62 CDCA8 PPP1R3C KIF20A KLHL36 DIP2C FAM114A1 AK5 SLC25A10 EHD2 PTEN CLK4 VASH1 TLR3 NRP2 LRRN3 RNPS1 HNMT WBP1L DGKZ SENP7 S100A13 HLA-DPB1 BIRC5 FNBP1L DST CLN5 NELFA CHST10 ZFP69B ADGRG1 SLC39A4 HAUS5 ADGRG6 FBXL2 MT1M SNRPB WFDC1 POLR2F NIBAN1 SLC7A5 SMARCA4 GTPBP2 DLC1 MTF2 EPHA2 COMP KIF18B CXCL12 GNG11 GNG12 NDEL1 ARMCX3 GBP2 SPHK1 EMILIN1 MAP4K4 PTPRF EOGT VAMP1 TYROBP PWP2 LTBP2 IER5 TNFAIP3 EGR2 CDC42EP3 STON1 VAMP3 CS MAX RAPGEF2 ZFYVE26 TGFB1I1 RNASEH2A LGALS1 HLA-DMB PRRX1 SLCO2B1 CEACAM1 NFYA GPAA1 ZNF574 TMF1 PTGS1 BTN3A3 PFKL FKBP15 PPM1G PLA2G2A GLIPR1 CLEC2D DTWD1 POP1 ATRN HLA-DPA1 GPR37 NUP62 TUBB6 CH25H NCAPD2 ADRM1 AMT LRRC61 LAMC3 PSD3 COPS5 MLST8 ILK UIMC1 NDN TBXAS1 ZFTRAF1 EHMT2 NEK7 CLASP1 ROBO3 DYNC1I1 POLE RPRD1A FAP UNG SH2B3 MICA STK38L PABPC1 SGCD TBC1D8B NR3C1 DDX46 POP7 PTGS2 BCORL1 RBM5 FAXDC2 SINHCAF MRS2 FYB1 CNNM3 NDUFA8 HSF1 OGFR HSD17B10 APOL3 SPATA7 STRN4 LIN37 ZC3H3 GSDME MEF2D FOSL2 ENTPD6 ANGPTL2 C1orf54 RBP4 ARF5 KIFAP3 MRPL15 RAB31 ERG PEG10 UTP14C GRK6 CCPG1 SRSF9 ATP6V1A MKNK1 OLFML1 BNC2 PLAAT1 HLX CIAO1 SYNPO CREB3L1 BNIP3 CIAO2B KHDRBS1 NBL1 PPM1A DOK1 NRCAM TFPI KIFC1 CLEC3B AQP1 RNASE4 PAH PLP1 CDC7 COX5B SOCS2 EIF5B LRP10 ESS2 SNRPD1 PTPRD SMARCA2 COL8A2 SPOCK1 MYBL2 TGFB1 SLC39A14 RUNX3 NR4A1 GPX1 NDNF DCN NRSN2 KLF12 COX6A1 PPP2R5D UGGT1 PLOD2 ZNF787 MAF LYST CDC25B LAPTM5 GJA1 PQBP1 SCARB1 CAV2 AGPAT1 TGFBI BMP8A H2AX CDK14 LIG1 MCM3 PSMD12 CMTR1 RIPOR2 IDH3B ANKS1A KLHL3 FAR2 TDRD3 SEPTIN10 EMP1 RUNX1 G0S2 RNF40 MMP28 TNFRSF25 FASN IGBP1 RASL11B SYNC PMEPA1 HTATSF1 CCNH EGR3 DNM1 ABCF1 INTS8 SP100 IBSP GOT2 CNP YTHDF3 PCDH17 AHCY GINS2 TUBB2B PCNA RTN2 TMED7 ZNF280D MBP SNRPA1 PSMF1 TNFSF12 SEPTIN4 TPM1 B4GALT1 TNFRSF21 UQCRH TRPV2 CDK4 TIMP4 SQLE VDR DSP HEY2 BMERB1 ZNF277 NXT1 GATA6 ENTPD4 RIPK4 ILRUN KDR PALLD TRIM33 TCTN3 BMP2K DNAJC9 KLHDC10 AHNAK LRP5 SH3GLB1 RCN3 ATM ARHGAP6 MINDY2 MTERF3 MED4 DPY19L1 LYL1 ID1 ZNF408 HCLS1 SRR THUMPD2 FEN1 ZSCAN16 ERAP2 LAMB2 AFTPH IGF1 SLC38A2 SRPRA C1QL1 ZMYND8 ARHGEF12 CHD4 AIF1 BNIP3L TFAP2C SLIT3 POLR3F LPAR1 TGDS ATP8B2 RAD51 ELOC PAFAH1B3 SFTPB PLAGL2 SRGN TMED10 BLM FBRS FZD4 GLUL NR2F6 SLC25A17 SLC5A6 MAB21L2 HOXA9 CENPN TFDP2 DOCK9 PTPRE IL1R1 AUNIP GORASP1 TRAK2 SEC24D RBBP6 SRPX2 POLA1 P4HA2 TACO1 TM6SF1 TMEM97 COL4A1 PHLPP1 FKBP10 CD99 PARD3 CCSER2 RABL3 TRIM26 FANCF PFKFB3 PIGB RAP1GAP2 PDE4DIP HMGCS2 RARRES2 CRIP1 INTS5 DLX5 CDC45 DKC1 FIRRM USP5 GAS1 PRC1 PPIF OLFML3 ZDHHC3 HMGB3 ALOX5AP MAGEA3 TMEM177 PABPC3 C5orf15 AURKA PPWD1 ITGB3 OVOL2 CLEC5A PLPP3 MTCH2 PSMD14 CYP39A1 CNKSR1 TPM4 FOXK2 DKK3 STARD13 LAD1 ITGAM LEF1 SPIN1 COX4I1 C3orf18 FANCI BANF1 FSTL1 DACT1 CFH AVPI1 TAF2 ZDHHC18 TECR ITGB5 EFEMP2 PIAS2 IFITM2 RFC5 DSC2 JMJD1C SSH1 TMEM204 LAMP5 PDGFC ICAM2 NOX4 CYP26A1 NUP210 EML1 NPAS2 C1QTNF1 MICALL1 MRPS17 LYVE1 HSPB2 PTGES CLEC2B SMG5 SLC25A37 SORBS3 HOOK1 LCMT1 MRPS10 TUBA1C HSPB7 ETFDH MMRN2 JAM2 IGFBP4 FBLN1 ZNF706 WDR74 GNAI2 CACFD1 EDEM3 CTPS1 DDX50 SNRPB2 CSNK2A1 STX2 PDHX OSBPL3 EHD1 LRRC8B E2F6 MYOF ZNF200 LYPLA2 CDH11 TBCC TFRC MTERF1 CCN4 SLC25A22 CAST NKTR CSE1L CAPN2 TBC1D2B CRISPLD2 RDH14 RGS3 ANTXR1 ZNF623 AKIRIN1 SNRK RNF139 DNAJC13 SEPTIN8 FKBPL IL21R MAP3K11 CCNF ADAMTS2 NCAPH BTG2 NDUFAF4 CBFA2T2 ARHGAP1 KDELR3 ADIPOR2 IQSEC1 ASS1 PDLIM4 SAMD4A SRRT SRSF5 TRIM24 PTGES2 LTBP4 TASOR BCL7A GPRC5B FGF7 LSS MMP14 HOXD4 CHN1 DIO2 ARPC5L CSGALNACT2 PDLIM2 ACTR6 MECOM NKIRAS2 YTHDC2 TMEM70 FAM107A PTPRM PCDH12 LRP8 AURKB PSME3 PPEF1 AGA BBLN CD84 ELL2 ITPA DDB1 MXRA8 CDK5RAP3 SF3B3 GINS1 DPT TRIM28 S100B TIMP3 TIMELESS DDX39A HYOU1 KCNK2 WDR44 FCGR2A CHST15 UBOX5 EVI2B LZTFL1 PTPRB DGCR2 F13A1 MKI67 LPAR6 CHAF1A TNFSF11 OLA1 HRAS SPARC MMP15 SUSD5 SNRPF CLASRP STAM2 ZNF253 EFCAB14 PLAU DHX16 PTH1R COL11A1 ASPN MDC1 COX7A2 FRZB DSG2 EMP3 ODF2 TFEC PDZRN4 KAT2B RTN4 LAMC1 ZNF282 TP53I3 ZNF292 ZBED1 RAD9A ENTPD1 SERPINE2 ZMYM6 SSRP1 DNA2 PLPP2 ZNF142 SKIC3 LSM14B MSANTD2 KLHL23 SMARCD2 NEDD4 FBXL6 LLGL2 MTR CYBRD1 FRMD4B ERI3 ASF1A RECQL4 PLEKHO2 CRYZL1 HLA-DQA1 MMP9 NTAQ1 CAB39 LMNA KLF9 ITM2B DELE1 SIDT2 SF3B5 SNRPC FAT1 FEZ2 PTPA SPCS1 PCGF2 CD53 ISYNA1 ZFR FOLR2 HIP1 STMN1 BRD4 COL8A1 CDC34 FBXL5 RABAC1 PIMREG RNF114 DSE VAC14 MPP1 ATP6AP2 LDB2 CSTF2T INTS7 ARMCX2 COCH BTBD3 KCNJ8 DPYD ZNF3 RB1 BGN KIF14 ACAN PLIN3 SARS2 ZNF696 LMNB2 PHKG2 EPN3 KIF23 DPYSL3 PTPRG GFUS ENPP1 TERF1 FOSB UBE2I RRAS GMDS TRAM2 SUPT7L THBS1 ZBTB38 CDKAL1 ENTPD3 CXCL14 ANXA11 TIMCC SHC1 HOXC5 PPP5C JUNB VRK2 SLIT2 GTF3C5 TNS3 UBA7 FAS DYNC2H1 NCAM1 TIMM44 ENY2 LRRK1 RBMS3 SLC30A1 ENG CX3CR1 FHL3 CDCA3 SRC HGH1 MEF2C KAT5 BCR RFC4 ARF4 LARP6 COL18A1 MRTO4 GFOD2 KLHL25 THBS3 SNRPG COL6A2 PTPN2 FABP7 TPPP3 SGCB PPP1CB WASHC5 KIF1B RBM15 MZT2B ACOT11 ADGRL4 MCM7 NUP153 SCAND1 CAMSAP2 C1orf216 GALC CYP20A1 PRDM2 WHRN CHERP C8orf33 CHI3L1 HBS1L CARM1 SGK1 LOXL1 NOL7 VPS37B RPL23 EPB41L2 MAPKAP1 AP1S2 MAGEF1 GOLGA4 ID3 RNF8 GM2A DEPP1 EYA4 GASK1B SLC19A1 ASAP3 NEK9 TWSG1 LANCL2 TNFRSF10B TCOF1 PPME1 ZFP36L1 FEZ1 ERCC3 ARL6IP5 TRIB1 COX6B1 MRC2 ANXA4 BAG2 PYCR3 IL10RA DCTD CORIN ZNF107 CTNND1 CMC2 HAPLN1 SPATA2 ATF5 CBLB GLT8D1 THBS4 TRAPPC11 VANGL1 AKAP11 RAD54B ZMIZ2 TPI1 OSTF1 ITGAV KIF11 DMP1 XPC THBS2 ZNF318 IVNS1ABP INTS6 RFTN1 FERMT2 CRKL CEMIP TOR1AIP1 DDX28 AKAP1 TSC22D3 PAPPA STEAP1 SLC9D1 UGT8 RAI14 GALNT1 ZNF93 PPP3CB CAVIN3 RACGAP1 LBH ESRRG FOXF2 ELK3 TMEM243 VRK1 POLR1G PLPP1 STK17A ARFGAP2 EBNA1BP2 BCAT1 HFE RASA1 LSR CHAD PTBP1 SEMA5A ZNF195 LRRC15 CDK16 TXNDC15 KDELR2 ISCU JAK2 USPL1 HEXIM1 PPP1R9A TSEN34 CCNE2 COL6A1 ANXA2 GNL2 MME PCOLCE AXL HJURP TRO RNFT2 ZBTB20 SH3PXD2A CASK BMPR2 ACKR3 SMCO4 NFKB2 NPM1 BAG6 ADISSP TINAGL1 TM2D1 LST1 CNOT1 FBXL7 CKAP5 KANK2 MSH6 BHLHE41 RRAD ZNF768 AIDA SRSF7 SLC2A3 SLC20A1 ITGB2 DBNDD1 ZNF492 COX5A GMFG SOX4 COL3A1 RAB27A EPB41L4B SNAI2 CTNNB1 CDCA4 RMND5A HSD17B11 NCKAP1L IL6 MELK LY6E NOP56 TNFAIP8 DPH2 BMAL1 POLR1C IFFO1 TNKS JAG1 OLFML2A CNOT3 EDIL3 GRINA CYC1 ACACB CAPZA2 MATN2 COLEC12 ANKH EIF3H MRPL11 PDE4B DKK2 ARAP3 FBXO11 SHOX2 MORC2 HGF PTPRK CLEC11A P4HB PRKCZ CCN1 CCDC86 AEBP1 RUVBL2 MTMR4 MED12 PRELP OMD TUBB4B FCGR2C HIVEP3 FOLH1 SCRIB CFHR2 GADD45B ADD3 VCAN TAF11 PLA2G6 DNAJC6 MCM2 GFPT2 CCN2 SSX2IP CLK1 PRSS23 PALB2 STAT2 IL4R CEP55 PATZ1 CCNA2 TROAP SUGCT DDX17 OXTR ELOA KIF18A NFATC1 ACD UQCRB BBS9 MAP3K1

Column: bcr3150-S6.XLS-Tabelle1-Unnamed_1
Caption: the brain metastases samples compared with unmatched primary breast tumors without relapse. The first **6**  Additional file 6Table S5: Differentially expressed genes at 10q between primary tumors and brain metastases. Genes found significantly differentially expressed between primary tumors and brain metastases by using SAM analysis. Genes marked in bold reside in regions defined as hot spots by using the microsatellite analysis  Click here for file
Genes (39): ADAM12 HSPA12A CHST15 SEC31B ITPRIP ADIRF BTAF1 NOC3L PTPRE SORBS1 ATAD1 RAB11FIP2 HPS1 AFAP1L2 IFIT2 FANK1 DOCK1 RPS24 GFRA1 ADAM8 FUOM SH3PXD2A PDZD7 PTEN BBIP1 PLPP4 RGS10 OGA CALHM2 ADD3 SLC25A28 HTRA1 MRPL43 IFIT5 MYOF IFIT1 VTI1A CASP7 HECTD2
